Paper: PMC10002689 (part 2 of 2)
Source: Rummagene, which extracts columns of genes from supplementary tables. Genes are given as human symbols even where the study used another organism, and not in the table's order.

Column: media-3.xlsx-secretory_3-gene
Genes (387): ABCG2, ACE, ACSL5, ACY3, ADAM28, ADAM8, ADAMTSL3, ADGRV1, ADH1C, ADM2, ADRA2A, AGFG2, AGR2, AKR7A3, ALKAL1, ALPL, AMOT, ANG, ANO7, AQP5, ARFGEF3, ARHGAP40, ARHGEF38, ASAP3, ASPG, ATP12A, ATP2A3, ATP6V1B1, ATP6V1C2, AXIN2, AZGP1, B3GALT5, B3GNT3, B3GNT6, B3GNT7, BAMBI, BCL2L14, BCL2L15, BEND5, BMF, BMPR1B, BMX, BPIFB1, BPIFB2, C16orf89, C17orf107, C1orf115, C1orf226, C2, C3, C4BPB, C5AR2, C9orf152, CAPN13, CAPN5, CAPN8, CAPN9, CATSPERD, CCNO, CCSER1, CD55, CDA, CDC42EP2, CDC42EP5, CEACAM5, CEACAM6, CERCAM, CFAP141, CFAP95, CFTR, CHAD, CHN2, CHP2, CHST4, CHST6, CLCA2, CLCF1, CLDN10, CLDN22, CLIC6, CP, CPB1, CRACR2A, CRACR2B, CREB3L1, CREB3L4, CRTAC1, CRYM, CTSC, CTTNBP2, CX3CL1, CXCL1, CXCL17, CXCL2, CXCL3, CYP2A13, CYP2B6, CYP2C18, CYP2F1, CYP2J2, DCLRE1C, DEFB1, DEGS2, DENND4B, DGKD, DHRS9, DHX35, DNAJC12, DPP4, DPYSL3, DTX4, DUSP2, DUSP4, EAF2, EBF4, ELAPOR1, ENPP3, ENTPD5, ENTPD8, ERN2, ESAM, F3, FAIM2, FAM174B, FAM3D, FBLN5, FBN2, FBP1, FCGBP, FER1L6, FKBP11, FMO3, FMO5, FMOD, FOLH1, FOLR1, FOXA3, FUT6, FXYD6, FYB2, FZD8, GABRP, GALNT4, GALNT6, GCNT3, GJB1, GLIPR2, GMNC, GNAT3, GPR160, GPR176, GSTA1, GSTA2, HCK, HEPACAM2, HGD, HID1, HK2, HMGCS2, HNF4G, HNMT, HOXA10, HSD11B2, HSD17B13, HSF4, IGF1, IL19, IP6K3, ITIH6, ITLN1, IYD, KAZALD1, KCNE3, KCNK15, KCNMA1, KDELR3, KIAA1549, KLHL35, KLK10, KLK11, KLK12, KLK13, KLK14, KRT7, KRT81, LCN12, LCN2, LDHD, LGALS9B, LGALS9C, LHFPL7, LIPH, LMCD1, LRRC26, LSP1, LTK, LYPD2, LYZ, MAFF, MB, MCF2L, MCIDAS, MESP1, MFAP2, MGAT4A, MLPH, MMEL1, MOGAT2, MORN5, MS4A8, MSLN, MSMB, MT3, MTNR1A, MTURN, MUC16, MUC21, MUC5AC, MUC5B, MYBPC1, MZB1, NACAD, NCMAP, NIBAN1, NKX3-1, NPNT, NPW, NR4A1, NR4A3, NREP, NUCB2, OTULINL, P2RX4, P2RY6, PADI2, PAM, PAPSS2, PAQR4, PCDH20, PCDH9, PCDHAC2, PDE8B, PDGFRL, PDIA5, PDK4, PGCKA1, PID1, PIGR, PKIB, PLAC8, PLB1, PLCB4, PLEKHB1, PLEKHS1, PLPP6, PNPLA7, PON3, POU2AF2, PPFIA3, PPP1R16B, PPP1R1B, PPP1R9A, PRDM1, PRH1, PRH2, PRKAA2, PRR29, PRR4, PSCA, PTGFR, PTH2R, PTPRH, PTPRN2, PYCR1, PZP, RAB37, RAB3D, RAP1GAP, RAPGEF3, RASD1, RCN3, RDH10, REP15, RGS17, RGS7BP, RGS9, RHOH, RIMS1, RNASE1, RNASE4, RNF125, RNF152, RNF39, RORC, RPRM, S100P, SACK1D, SARM1, SCGB1A1, SCGB2A1, SCGB3A1, SCIN, SCNN1B, SEL1L3, SELPLG, SEMA4G, SERPINA1, SERPINA11, SERPINB11, SERPINB3, SGSH, SLC12A2, SLC13A2, SLC15A2, SLC16A1, SLC16A11, SLC16A9, SLC26A2, SLC31A1, SLC39A8, SLC44A4, SLC45A3, SLC46A1, SLC4A4, SLC4A8, SLC60A1, SLC6A14, SLC9A2, SLCO4C1, SLPI, SLURP2, SMAD9, SMIM31, SMPD3, SOX21, SPDEF, SPNS2, ST3GAL4, STEAP1, STEAP4, SULT2B1, SUSD2, SYBU, SYCP2, TCAF2, TCEA3, TCIM, TCN1, TENT5C, TERT, TFF1, TFF3, TFPI2, TGM2, TLR5, TMC5, TMEM106A, TMEM125, TMEM156, TMEM176A, TMEM176B, TMEM213, TMEM238L, TMEM71, TMEM92, TNFRSF19, TNNT1, TNNT3, TOX3, TRIM36, TSKU, TSPAN8, TTC28, TTC39A, UAP1, UGT2A1, VEGFA, VEGFC, VMO1, VSIG10L2, VSIG2, VWA2, WFDC2, WNK2, XBP1, ZG16B, ZNF467

Column: media-3.xlsx-deuterosomal-gene
Genes (1352): A1BG, ABCA12, ABCA13, ABCB11, ABCC2, ABCC6, ABCD2, ABHD12B, ABHD6, ABITRAM, ABLIM2, ACACB, ACAD11, ACAP1, ACBD7, ACKR2, ACKR4, ACSBG1, ACSS1, ACTA1, ACYP1, ADAM12, ADAP2, ADCY9, ADGB, ADGRB2, ADH6, ADPRHL1, ADRB1, ADSS1, AFDN, AGBL2, AGBL3, AGBL4, AGPAT4, AGR3, AK1, AK7, AK8, AK9, AKAP14, AKAP3, AKAP6, AKNA, AKR7A2, ALDH1A1, ALDH1L1, ALDH3B1, ALMS1, ALOX15, AMOT, ANG, ANKDD1B, ANKFN1, ANKK1, ANKMY1, ANKRD36C, ANKRD42, ANKRD45, ANKRD54, ANKRD66, ANKUB1, ANLN, AP3M2, APH1B, APOBEC4, APOO, AQP1, AQP7, ARHGAP18, ARHGAP33, ARHGAP39, ARHGAP4, ARHGEF39, ARL6, ARMC2, ARMC3, ARMC9, ARMH1, ARMH4, ARX, ASB14, ASB9, ASF1B, ASPM, ASRGL1, ASTN2, ATF7IP2, ATG9B, AXDND1, AZIN2, AZU1, B3GNT7, B4GALNT3, B9D1, B9D2, BAIAP3, BASP1, BBOF1, BBS1, BBS12, BBS4, BBS5, BBS9, BCO2, BDH1, BEST4, BICC1, BNIP3, BNIP5, BRCA1, BRCA2, BRD3OS, BSCL2, BST1, BTC, BTG4, BUB1, C10orf67, C10orf95, C11orf16, C11orf52, C11orf65, C11orf91, C11orf97, C12orf42, C12orf60, C12orf75, C16orf46, C16orf54, C19orf38, C19orf44, C1orf141, C1orf87, C20orf96, C21orf58, C22orf15, C22orf23, C2CD2L, C2orf81, C4B, C5AR1, C6, C6orf118, C6orf52, C7orf57, C8orf34, C8orf48, C8orf88, C9orf43, C9orf50, C9orf72, CABCOCO1, CACNG4, CALML4, CAMSAP1, CAP2, CAPS, CAPS2, CAPSL, CARS1, CATIP, CATSPERD, CATSPERE, CBX8, CBY1, CC2D2A, CCDC102A, CCDC121, CCDC125, CCDC13, CCDC136, CCDC138, CCDC146, CCDC148, CCDC15, CCDC157, CCDC158, CCDC160, CCDC17, CCDC170, CCDC171, CCDC18, CCDC180, CCDC181, CCDC183, CCDC184, CCDC187, CCDC188, CCDC190, CCDC191, CCDC24, CCDC30, CCDC33, CCDC34, CCDC39, CCDC40, CCDC60, CCDC61, CCDC69, CCDC74A, CCDC74B, CCDC78, CCDC8, CCDC80, CCDC88C, CCDC89, CCL15, CCL28, CCN2, CCNA1, CCNB1, CCNB2, CCNJ, CCNO, CCNP, CCP110, CCT6B, CD163L1, CD164L2, CD38, CD4, CDC14A, CDC20, CDC20B, CDC25C, CDCA3, CDCA5, CDH23, CDH26, CDHR3, CDHR4, CDK1, CDK20, CDKL1, CDKL2, CDKL3, CDKL4, CDS1, CENPF, CENPK, CENPM, CENPS, CEP112, CEP126, CEP128, CEP131, CEP135, CEP162, CEP19, CEP290, CEP41, CEP43, CEP78, CEP83, CEP89, CEP97, CERKL, CERS4, CES3, CES4A, CETN2, CFAP100, CFAP107, CFAP119, CFAP126, CFAP141, CFAP144, CFAP157, CFAP161, CFAP184, CFAP20, CFAP206, CFAP20DC, CFAP210, CFAP221, CFAP251, CFAP263, CFAP276, CFAP298, CFAP299, CFAP300, CFAP36, CFAP410, CFAP43, CFAP45, CFAP46, CFAP47, CFAP52, CFAP53, CFAP54, CFAP57, CFAP58, CFAP61, CFAP65, CFAP69, CFAP70, CFAP73, CFAP74, CFAP77, CFAP90, CFAP91, CFAP92, CFAP95, CFAP96, CFAP97D2, CFAP99, CFP, CHCHD6, CHN2, CHORDC1, CHST5, CHST6, CIBAR2, CIDEB, CIMAP1B, CIMAP1C, CIMAP3, CIMIP1, CIMIP2B, CIMIP2C, CIMIP5, CIMIP6, CIPC, CKAP2L, CKB, CLBA1, CLDN16, CLDN3, CLDN9, CLGN, CLHC1, CLIC5, CLIC6, CLMN, CLU, CLXN, CNGA4, CNIH2, CNIH3, CNN1, CNNM4, CNTD1, CNTF, CNTN5, CNTNAP3, CNTNAP3B, CNTRL, COL16A1, COL21A1, COL28A1, COL4A2, COL9A3, COPRS, COQ10A, COQ4, COX6B2, CPVL, CR1L, CRACDL, CRIP1, CRISPLD1, CROCC, CROCC2, CSPP1, CST6, CTF1, CTSS, CTXN1, CUBN, CWH43, CXXC4, CYB5D1, CYGB, CYP27A1, CYP2S1, CYSTM1, DAW1, DCDC1, DCDC2, DCDC2B, DDO, DEGS2, DENND6B, DEPDC1, DERL3, DEUP1, DGAT2, DGCR6, DHRS9, DHX57, DIAPH2, DIO1, DIXDC1, DLEC1, DLG4, DLGAP5, DMWD, DNAAF1, DNAAF10, DNAAF11, DNAAF3, DNAAF4, DNAAF6, DNAAF8, DNAH1, DNAH10, DNAH11, DNAH12, DNAH2, DNAH3, DNAH5, DNAH6, DNAH7, DNAH9, DNAI1, DNAI2, DNAI3, DNAI4, DNAI7, DNAJA4, DNAJB13, DNAL1, DNAL4, DNALI1, DNER, DNM3, DOC2A, DPCD, DPEP2, DPF1, DPY19L2, DPY30, DRC1, DRC10, DRC11, DRC12, DRC2, DRC3, DRC4, DRC5, DRC7, DRC8, DRC9, DSCAML1, DTHD1, DTNA, DTX3, DUSP18, DUSP19, DYDC1, DYDC2, DYNC2H1, DYNC2I1, DYNC2I2, DYNC2LI1, DYNLL1, DYNLRB2, DYNLT2B, DYNLT4, DYNLT5, DYRK3, DZANK1, DZIP1, DZIP1L, DZIP3, E2F5, E2F7, ECRG4, ECT2L, EDNRA, EEIG1, EFCAB10, EFCAB11, EFCAB12, EFCAB6, EFHB, EFHC1, EFHC2, EFNB3, EGLN3, EID2B, EID3, ELK3, EME1, EML1, EML6, ENDOG, ENKD1, ENKUR, ENO2, ENO4, ENOX1, ENPEP, ENPP3, ENPP4, ENPP5, ENTPD8, EPB41L4B, EPOR, EPPIN, EPPK1, ERBB4, ERCC1, ERCC6L, ERICH3, ERICH5, ERLN, EVL, F5, F8, FABP6, FAM13C, FAM149A, FAM161A, FAM161B, FAM167A, FAM184A, FAM216A, FAM216B, FAM221A, FAM221B, FAM227A, FAM227B, FAM229B, FAM47E, FAM81A, FAM81B, FAM86B1, FANK1, FBLN5, FBXL13, FBXL2, FBXO15, FBXO36, FBXW9, FDXR, FER1L5, FGGY, FHAD1, FHL1, FIBCD1, FILIP1, FJX1, FKBP6, FLACC1, FMO5, FNDC11, FOCAD, FOXJ1, FRMPD2, FSD1L, FSIP1, FUZ, FXYD1, GALC, GALM, GALNS, GARIN5A, GAS2L2, GAS2L3, GBP5, GDA, GDF15, GDPD3, GDPGP1, GEMIN6, GET1, GIPC2, GIPR, GJB7, GK, GLB1L, GLB1L2, GLIPR2, GLIS3, GLRB, GNA14, GOLGA6L9, GOLGA8H, GON7, GP1BB, GPM6B, GPR162, GRAMD1C, GRAMD2A, GRIK2, GRIN3B, GRK3, GRM5, GSDMB, GSTA1, GSTA2, GSTA3, GSTM2, GVQW3, H1-2, H2AC13, H2AC16, H2AC8, H2BC11, H2BC18, H2BC26, H2BC5, H3C10, H3C3, H4C16, H4C2, H4C4, H4C8, HACD4, HAGHL, HBB, HEATR5A, HES6, HGD, HHLA2, HIPK1, HMMR, HNF1B, HNF4G, HOATZ, HROB, HS3ST6, HSD11B1L, HSD17B13, HSF4, HSP90AA1, HSPA4L, HSPBP1, HSPH1, HTRA1, HYDIN, HYLS1, ICA1L, ICAM5, IDNK, IFFO2, IFT122, IFT140, IFT172, IFT22, IFT27, IFT38, IFT43, IFT46, IFT52, IFT54, IFT56, IFT57, IFT70A, IFT74, IFT80, IFT81, IFT88, IFTAP, IGFBP2, IGFBP7, IGSF10, IK, IL5RA, IL7, INPP5E, IPO11, IPO4, IQCC, IQCE, IQCH, IQCK, IQGAP2, IQUB, IRAK1BP1, IZUMO4, JAZF1, JHY, KALRN, KANSL1L, KATNAL2, KATNB1, KATNIP, KCNAB2, KCND2, KCNE1, KCNH2, KCNH3, KCNRG, KDM4D, KIAA0319, KIAA0753, KIAA0825, KIAA1549, KIAA2012, KIF14, KIF15, KIF17, KIF19, KIF20A, KIF23, KIF24, KIF27, KIF3A, KIF3C, KIF4A, KIF6, KIF9, KLF2, KLHDC9, KLHL13, KLHL6, KNDC1, KNL1, KPNA7, KRT81, LAPTM5, LARP6, LBHD1, LCA5, LCA5L, LCE1E, LCK, LDHC, LDLRAD1, LDLRAD4, LEKR1, LGSN, LIAT1, LKAAEAR1, LMLN, LMNTD1, LOC102723475, LOC107983987, LPAR3, LRGUK, LRP11, LRP2BP, LRP8, LRRC10B, LRRC18, LRRC23, LRRC26, LRRC27, LRRC34, LRRC36, LRRC4, LRRC43, LRRC45, LRRC46, LRRC49, LRRC56, LRRC61, LRRC71, LRRC73, LRRC74B, LRRIQ1, LRRIQ3, LRTOMT, LRWD1, LTB4R2, LTK, LXN, LY6G5C, LY75, LYRM9, LZTFL1, MAD2L1, MAGIX, MAK, MAP1A, MAP1B, MAP1LC3A, MAP3K19, MAP6, MAP9, MAPK15, MAPK8IP1, MAPRE3, MARCHF10, MATCAP2, MB, MBOAT7, MCAT, MCF2L2, MCMDC2, MDH1B, MED25, MEF2B, MEIG1, MELK, MERTK, METRN, METTL27, MFSD2A, MGAM, MIA, MICAL1, MICB, MINDY4, MIPEP, MISP3, MKS1, MKX, MLF1, MNS1, MOBP, MOK, MORN1, MORN2, MORN3, MORN5, MPDZ, MPV17L, MRNIP, MROH8, MROH9, MRPS31, MS4A8, MSLN, MSRB3, MT3, MTFR2, MTSS2, MTURN, MUC12, MUC13, MUC15, MUC16, MUC4, MVB12B, MYB, MYCBP, MYCBPAP, MYCT1, MYEF2, MYH14, MYLK, MYLK3, MYO15B, MYO5B, NAT1, NAT14, NATD1, NBEA, NCALD, NCAPH, NCF2, NCS1, NEIL3, NEK1, NEK10, NEK11, NEK2, NEK5, NEURL1B, NFASC, NFATC2, NGEF, NHLRC4, NICOL1, NIPSNAP3B, NLK, NME5, NME7, NME9, NOS3, NOTCH4, NPAS1, NPHP1, NPHP4, NPIPA1, NR2F1, NR5A2, NSUN7, NT5E, NUCB2, NUDC, NUMBL, NUP62CL, NUPR1, NUSAP1, NWD1, NXPE3, ODAD1, ODAD2, ODAD3, ODAD4, ODF2, ODF2L, OIP5, OMG, ORAI2, OSBPL6, OSCP1, OTUD4, OXTR, P4HTM, PACRG, PAIP2B, PAMR1, PANO1, PASK, PATL2, PBK, PBLD, PBX4, PCM1, PCSK1N, PCSK4, PCSK5, PCYT1B, PCYT2, PDK4, PFN4, PGF, PHC1, PHF7, PHOSPHO2, PHTF1, PIERCE1, PIERCE2, PIH1D2, PIK3CD, PIM2, PINLYP, PITPNM1, PKIG, PKN1, PLA1A, PLA2G10, PLAAT1, PLAAT2, PLAAT3, PLAC8, PLB1, PLCB2, PLCE1, PLCH1, PLD6, PLEKHB1, PLEKHG7, PLEKHS1, PLK1, PLK4, PLPPR3, PLTP, PNLDC1, PNLIP, PNMA1, POC1A, POLQ, POLR2I, POU2AF2, POU2F2, PPID, PPIL6, PPOX, PPP1R14C, PPP1R16A, PPP1R16B, PPP1R36, PPP1R42, PPP1R9A, PPP6R1, PRDM8, PREX1, PRH2, PRICKLE2, PRKD1, PROC, PROCA1, PROM1, PROS1, PROSER3, PRR29, PRR7, PRRT2, PRRT3, PRSS12, PRUNE2, PRXL2C, PSAT1, PSCA, PSENEN, PSIP1, PSPH, PTCH2, PTGER2, PTPRN2, PTTG1, PWWP2B, PYCR3, PZP, QPCT, QPRT, QSOX2, QTGAL, RAB36, RAB3B, RABL2A, RABL2B, RAD51AP1, RAD54B, RAD9A, RADX, RAET1E, RAMP1, RASSF10, RBKS, RBM24, RBM38, RDM1, REC8, REEP1, REEP2, REPIN1, RETREG1, REXO5, RFX2, RFX3, RGS22, RHBDL1, RHEBL1, RHOU, RHPN1, RIBC1, RIBC2, RIC3, RIIAD1, RIPOR2, RITA1, RLN2, RNASE4, RND2, RNF227, RNF32, ROPN1B, ROPN1L, RORC, RP1, RPGR, RPGRIP1L, RPL39L, RRAD, RSPH1, RSPH10B, RSPH10B2, RSPH14, RSPH3, RSPH4A, RSPH9, RUMY1, RUNDC3B, RUVBL1, RUVBL2, SAA4, SAMD15, SAMHD1, SANBR, SAPCD1, SAXO2, SAXO4, SAXO6, SCARF2, SCGB2A1, SCHIP1, SDR42E2, SEC14L3, SELENOO, SEPTIN5, SERPINE1, SERPINI2, SFXN3, SGO2, SH3RF3, SHCBP1, SHISAL2A, SHROOM3, SIX4, SKA3, SLC12A7, SLC13A3, SLC22A16, SLC22A23, SLC22A4, SLC23A1, SLC25A14, SLC28A3, SLC32A1, SLC34A2, SLC35E4, SLC38A6, SLC44A4, SLC47A2, SLC4A8, SLC51A, SLC51B, SLC7A2, SLC7A6, SLC7A7, SLC9B2, SLFN13, SLIT1, SLIT2, SMIM22, SMIM35, SMIM41, SMIM5, SMKR1, SMPD2, SMPD3, SMYD2, SNAI3, SNAPC1, SNAPC4, SNCAIP, SNORC, SNTN, SPA17, SPACA9, SPAG1, SPAG16, SPAG17, SPAG5, SPAG6, SPAG8, SPATA13, SPATA17, SPATA18, SPATA24, SPATA33, SPATA4, SPATA6, SPATA6L, SPATS1, SPEF1, SPEF2, SPIRE2, SPMIP6, SPNS3, SRCIN1, SRD5A2, SSBP4, SSUH2, ST3GAL6, ST8SIA1, STAG3, STAR, STARD9, STIL, STIMATE, STK32C, STK33, STK36, STMND1, STOML3, STOX1, STPG1, STRBP, STX2, STXBP4, SULT1A1, SYNE1, SYNE4, SYNGAP1, SYT5, SYT8, SYTL3, TACC3, TAFA2, TAGAP, TAGLN3, TBC1D31, TBCEL, TCEANC2, TCF7, TCTN1, TCTN2, TDRP, TEAD1, TEKT1, TEKT2, TEKT4, TESMIN, TEX26, TEX9, TGFBR3, TGM3, THAP10, TIGD4, TIGD6, TIMP4, TIPE1, TIPE3, TMC5, TMCC2, TMCO5A, TMEM107, TMEM120B, TMEM125, TMEM17, TMEM178A, TMEM190, TMEM212, TMEM231, TMEM232, TMEM254, TMEM52, TMEM67, TMPRSS3, TMPRSS7, TNFRSF19, TNNC2, TNNT3, TOGARAM1, TOGARAM2, TOP2A, TP53AIP1, TP53BP1, TP73, TPPP, TPPP3, TPRG1, TPST1, TPX2, TRAPPC10, TRDMT1, TREX1, TRIM31, TRIM36, TRIM55, TRIP13, TRMT10A, TRMT9B, TROAP, TSACC, TSGA10, TSKS, TSNAXIP1, TSPAN11, TSPAN19, TSPAN2, TSPOAP1, TSPYL4, TTBK2, TTC12, TTC16, TTC21A, TTC21B, TTC23L, TTC29, TTC34, TTC39A, TTC7B, TTC9B, TTK, TTLL10, TTLL5, TTLL7, TTLL9, TUB, TUBA1A, TUBA4B, TUBB4B, TUBG1, TULP3, TXLNB, TYW2, UBAC1, UBE2C, UBE2T, UBE3D, UBXN10, UBXN11, UFC1, UFSP1, ULK4, UNC119B, UPF1, USP13, USP2, USP43, USP51, VAC14, VAV1, VCAN, VCF2, VEPH1, VIM, VNN2, VRK3, VWA3A, VWA3B, VWA7, WDPCP, WDR17, WDR19, WDR27, WDR31, WDR35, WDR38, WDR49, WDR54, WDR5B, WDR62, WDR73, WDR86, WDR90, WDR93, WFDC3, WFDC6, WFS1, WHRN, WIPF3, WNT9A, WRAP53, XK, XKR6, XPNPEP3, YPEL1, ZBBX, ZBTB12, ZBTB18, ZC2HC1C, ZCWPW1, ZDHHC1, ZDHHC23, ZFAND4, ZFHX2, ZMYND10, ZMYND12, ZNF165, ZNF19, ZNF20, ZNF214, ZNF232, ZNF233, ZNF391, ZNF396, ZNF439, ZNF440, ZNF474, ZNF487, ZNF497, ZNF530, ZNF584, ZNF599, ZNF667, ZNF688, ZNF69, ZNF709, ZNF713, ZNHIT2, ZSCAN18

Column: media-3.xlsx-ciliated-gene
Genes (1266): A1BG, ABCA13, ABCB11, ABCC6, ABHD11, ABHD12B, ACACB, ACADL, ACAP1, ACBD7, ACER2, ACKR2, ACKR4, ACSBG1, ACSL5, ACTA2, ACYP1, ADAM12, ADAP2, ADCY7, ADCY9, ADGB, ADGRB2, ADH6, ADPRH, ADPRHL1, ADRB1, ADSS1, AFAP1L1, AFDN, AGBL2, AGBL3, AGBL4, AGPAT3, AGPAT4, AGR3, AK1, AK7, AK8, AK9, AKAP14, AKAP3, AKAP6, AKNA, ALDH1A1, ALDH3B1, ALMS1, ALOX15, AMOT, ANG, ANKDD1B, ANKFN1, ANKK1, ANKMY1, ANKRD18A, ANKRD31, ANKRD36C, ANKRD42, ANKRD44, ANKRD45, ANKRD65, ANKRD66, ANKUB1, ANXA3, AP3M2, APBB1, APOBEC4, APOL3, APOL4, AQP1, AQP7, ARHGAP18, ARHGAP39, ARHGAP4, ARHGEF38, ARL13B, ARL6, ARL9, ARMC2, ARMC3, ARMC9, ARMH1, ARMH4, ARX, ASB14, ASTN2, ATG9B, AXDND1, AZIN2, B3GNT7, B4GALNT3, B9D1, B9D2, BAIAP3, BASP1, BATF, BBC3, BBOF1, BBS12, BBS5, BBS9, BCAS1, BCAT1, BCO2, BEST4, BICC1, BMP4, BNIP3, BNIP5, BRD3OS, BTC, BTG4, C10orf67, C10orf95, C11orf16, C11orf91, C11orf97, C12orf60, C12orf75, C16orf46, C19orf38, C19orf44, C1orf141, C1orf87, C20orf96, C21orf58, C22orf15, C22orf23, C2CD2L, C2orf81, C3, C4A, C4B, C4BPB, C5AR1, C6, C6orf118, C6orf52, C7orf57, C8orf34, C8orf48, C9orf43, C9orf72, CA8, CABCOCO1, CACNG4, CALML4, CAMSAP1, CAP2, CAPN12, CAPS, CAPS2, CAPSL, CATIP, CATSPERD, CATSPERE, CATSPERG, CBX7, CC2D2A, CCDC102A, CCDC121, CCDC13, CCDC136, CCDC138, CCDC146, CCDC148, CCDC157, CCDC160, CCDC17, CCDC170, CCDC180, CCDC181, CCDC183, CCDC184, CCDC187, CCDC191, CCDC30, CCDC33, CCDC39, CCDC40, CCDC60, CCDC69, CCDC74A, CCDC74B, CCDC78, CCDC8, CCDC80, CCDC88B, CCDC89, CCDC9B, CCL15, CCL28, CCNA1, CCNI2, CCP110, CD164L2, CD24, CD38, CD4, CD99L2, CDC14A, CDH26, CDHR3, CDHR4, CDK20, CDKL1, CDKL2, CDKL4, CDKN2A, CDNF, CDR2L, CDS1, CENPK, CENPM, CEP126, CEP128, CEP19, CEP41, CEP83, CEP97, CERKL, CERS4, CES2, CES3, CES4A, CETN2, CFAP100, CFAP107, CFAP119, CFAP126, CFAP141, CFAP144, CFAP157, CFAP161, CFAP184, CFAP206, CFAP20DC, CFAP210, CFAP221, CFAP251, CFAP263, CFAP276, CFAP298, CFAP299, CFAP300, CFAP43, CFAP44, CFAP45, CFAP46, CFAP47, CFAP52, CFAP53, CFAP54, CFAP57, CFAP58, CFAP61, CFAP65, CFAP69, CFAP70, CFAP73, CFAP74, CFAP77, CFAP90, CFAP91, CFAP92, CFAP95, CFAP96, CFAP97D2, CFAP99, CFB, CFP, CHAC1, CHN2, CHST11, CHST5, CHST6, CIBAR2, CIITA, CIMAP1B, CIMAP1C, CIMAP3, CIMIP1, CIMIP2B, CIMIP2C, CIMIP5, CIMIP6, CITED4, CKB, CLBA1, CLDN16, CLDN23, CLDN3, CLDN9, CLHC1, CLIC5, CLIC6, CLMN, CLU, CLXN, CMPK2, CNGA4, CNIH2, CNIH3, CNN1, CNNM4, CNTD1, CNTF, CNTN5, CNTNAP3, CNTRL, COBL, COL16A1, COL21A1, COL28A1, COL4A2, COL9A2, COL9A3, COPRS, COX6B2, COXFA4L3, CPLANE1, CPVL, CR1L, CRACDL, CREB5, CRIP1, CRISPLD1, CRLF1, CROCC, CROCC2, CRY2, CRYAB, CSPP1, CST6, CTF1, CTSS, CTXN1, CUBN, CWH43, CXXC4, CYB5D1, CYBA, CYFIP2, CYGB, CYP27A1, CYP2S1, CYP4B1, CYRIA, CYSRT1, CYSTM1, DAW1, DBNDD1, DCDC1, DCDC2, DCDC2B, DDAH1, DDO, DEGS2, DENND6B, DEUP1, DGCR6, DHRS9, DHX57, DIAPH2, DIO1, DISC1, DIXDC1, DLEC1, DLG4, DMGDH, DMWD, DNAAF1, DNAAF10, DNAAF11, DNAAF3, DNAAF4, DNAAF6, DNAAF8, DNAH1, DNAH10, DNAH11, DNAH12, DNAH14, DNAH2, DNAH3, DNAH5, DNAH6, DNAH7, DNAH9, DNAI1, DNAI2, DNAI3, DNAI4, DNAI7, DNAJA4, DNAJB13, DNAL1, DNALI1, DNER, DNHD1, DNM3, DOC2A, DPCD, DPEP2, DPF1, DRC1, DRC10, DRC11, DRC12, DRC2, DRC3, DRC4, DRC5, DRC7, DRC8, DRC9, DSCAML1, DTHD1, DTNA, DTX3, DUOX1, DUOX2, DUOXA2, DUSP18, DUSP19, DYDC1, DYDC2, DYNC2H1, DYNC2I1, DYNLRB2, DYNLT2B, DYNLT4, DYNLT5, DYRK2, DYRK3, DZANK1, DZIP1, DZIP1L, DZIP3, E2F5, ECRG4, ECT2L, EEIG1, EFCAB10, EFCAB12, EFCAB6, EFHB, EFHC1, EFHC2, EFNB3, EGLN3, EID2B, EIF4E3, ELK3, EML1, EML5, EML6, ENAH, ENDOG, ENKD1, ENKUR, ENO2, ENO4, ENOX1, ENPEP, ENPP3, ENPP4, ENPP5, EPB41L4B, EPPIN, EPPK1, ERBB4, ERICH3, ERICH5, ERLN, ESRRG, EVA1C, EXOC3L4, F5, F8, FABP6, FAM13C, FAM149A, FAM161A, FAM167A, FAM184A, FAM216B, FAM221A, FAM227A, FAM227B, FAM228B, FAM229B, FAM47E, FAM81A, FAM81B, FAM86B1, FANCA, FANK1, FARP1, FBLN5, FBXL13, FBXL2, FBXL7, FBXO15, FBXO2, FBXO36, FBXW9, FER1L5, FHAD1, FILIP1, FJX1, FKBP6, FLACC1, FLVCR1, FMO3, FMO5, FNDC11, FOCAD, FOXJ1, FRAS1, FRAT1, FRMD3, FRMPD2, FSD1L, FSIP1, FSTL1, FUZ, FXYD1, FYB2, GAB2, GAD1, GAS2L2, GBP4, GBP5, GCNT4, GDA, GDF15, GDPD3, GET1, GIPC2, GIPR, GJB7, GLB1L, GLB1L2, GLIPR2, GLIS3, GLRB, GNA14, GNB4, GNMT, GOLGA8H, GON7, GP1BB, GPR162, GRAMD1C, GRAMD2A, GRIK2, GRIN3B, GRM5, GSDMB, GSTA3, GSTM2, GULP1, GVQW3, GXYLT2, H2BC18, H2BC26, HACD4, HAGHL, HBB, HDAC9, HERC5, HGD, HHLA2, HIPK1, HIRA, HLA-DMB, HLA-DPA1, HLA-DPB1, HLA-DQA1, HLA-DQA2, HLA-DRA, HLA-DRB1, HLA-DRB5, HLA-G, HNF1B, HNF4G, HOATZ, HRK, HS3ST6, HS6ST2, HSD11B1L, HSPH1, HTRA1, HYDIN, ICA1L, ICAM1, ICAM5, IDNK, IDO1, IFFO2, IFI27, IFI44L, IFI6, IFIT1, IFIT3, IFITM10, IFT122, IFT140, IFT172, IFT22, IFT38, IFT43, IFT46, IFT54, IFT56, IFT57, IFT70A, IFT80, IFT81, IFT88, IFTAP, IGF2BP3, IGFBP2, IGFBP7, IGSF10, IK, IL12A, IL16, IL32, IL5RA, IL6R, IL7, INPP4B, INPP5D, IP6K3, IQCC, IQCE, IQCH, IQCK, IQCN, IQGAP2, IQUB, ISG15, ITGB8, IYD, JAZF1, JHY, KALRN, KATNAL2, KATNIP, KAZN, KCNAB2, KCND2, KCNE1, KCNH2, KCNH3, KCNRG, KCTD17, KHDRBS3, KIAA0319, KIAA0825, KIAA1549, KIAA2012, KIF17, KIF19, KIF24, KIF27, KIF3A, KIF3C, KIF4A, KIF6, KIF9, KLF2, KLHDC9, KLHL13, KLHL41, KLHL6, KMT5C, KNDC1, KPNA7, KRT23, KRT80, LAMP3, LAYN, LBHD1, LCA5, LCA5L, LCE1E, LDHC, LDLRAD1, LDLRAD4, LEKR1, LGSN, LIAT1, LKAAEAR1, LMLN, LMNTD1, LMTK3, LOC102723475, LOC107983987, LOXL1, LPAR3, LPIN2, LRGUK, LRP11, LRP2BP, LRRC10B, LRRC18, LRRC23, LRRC27, LRRC34, LRRC36, LRRC37A3, LRRC4, LRRC43, LRRC45, LRRC46, LRRC49, LRRC56, LRRC61, LRRC71, LRRC73, LRRC74B, LRRIQ1, LRRIQ3, LRRN1, LRTOMT, LRWD1, LTK, LY6G5C, LY75, LYPD1, LYPD5, MACC1, MACROD2, MAGIX, MAK, MAP1A, MAP1B, MAP1LC3A, MAP2, MAP3K19, MAP6, MAPK15, MAPK8IP1, MAPRE3, MARCHF10, MATCAP2, MCF2L2, MCMDC2, MDH1B, MEF2B, MEIG1, MERTK, METRN, METTL27, MFSD2A, MGAM, MIA, MICAL1, MICB, MINDY4, MKX, MLF1, MNS1, MOBP, MOK, MORN1, MORN2, MORN3, MORN4, MORN5, MPDZ, MPV17L, MRNIP, MROH9, MRPS31, MS4A8, MSRB3, MTSS2, MTURN, MUC12, MUC13, MUC15, MUC16, MUC4, MX2, MYCBPAP, MYCT1, MYEF2, MYH14, MYLK, MYLK3, MYO5B, NAALADL2, NAT1, NAT14, NBEA, NCALD, NCF2, NCS1, NEBL, NECTIN3, NEK10, NEK11, NEK5, NEURL1B, NFASC, NFATC1, NFATC2, NGEF, NHLRC4, NHSL1, NICOL1, NME5, NME7, NME9, NOS3, NPHP1, NPHP4, NPIPA1, NPIPB2, NPM2, NR2F1, NRG2, NSUN7, NT5DC3, NT5E, NUDC, NUMBL, NUP62CL, NUPR1, NWD1, ODAD1, ODAD2, ODAD3, ODAD4, OMG, ORAI2, OSBPL6, OSCP1, OXTR, P4HTM, PACRG, PALM2AKAP2, PAMR1, PARM1, PASK, PATL2, PBX3, PBX4, PCSK1N, PCSK4, PCSK5, PCYT1B, PDK4, PDZK1IP1, PFN4, PGF, PGM2L1, PHTF1, PIERCE1, PIERCE2, PIGR, PIH1D2, PIK3CD, PINLYP, PIP, PITPNM1, PKIG, PKN1, PLA1A, PLA2G10, PLAAT2, PLAAT3, PLAC8, PLB1, PLCB1, PLCB2, PLCH1, PLD6, PLEKHB1, PLEKHG7, PLEKHS1, PLPPR3, PLSCR4, PLTP, PNMA1, POLQ, POU2AF1, POU2AF2, PPIL6, PPM1H, PPOX, PPP1R14C, PPP1R16A, PPP1R16B, PPP1R36, PPP1R42, PPP1R9A, PPP4R4, PPP6R1, PRDM8, PRDX5, PRICKLE2, PROCA1, PROM1, PROS1, PRR15, PRR29, PRR7, PRRT2, PRRT3, PRRX2, PRSS12, PRUNE2, PRXL2C, PSCA, PSENEN, PSMB9, PTCH2, PTGER2, PTN, PTPRH, PTPRM, PZP, QSOX2, RAB11FIP1, RAB36, RAB3B, RABL2A, RABL2B, RADX, RAET1E, RALGDS, RAMP1, RAP1GAP2, RARRES1, RASGEF1B, RBKS, RBM24, RBM38, REC8, RETREG1, RFTN1, RFX2, RFX3, RGS1, RGS20, RGS22, RHEBL1, RHOU, RHPN1, RIBC1, RIBC2, RIC3, RIIAD1, RIPOR2, RLN2, RNASE1, RNASE4, RNASE7, RND2, RNF208, RNF32, ROPN1B, ROPN1L, RORC, RP1, RPGR, RPGRIP1L, RRAD, RRAGD, RSAD2, RSPH1, RSPH10B, RSPH10B2, RSPH14, RSPH3, RSPH4A, RSPH9, RUMY1, RUVBL1, SAA1, SAA2, SAA4, SAMD15, SAMD4A, SAMHD1, SANBR, SAPCD1, SATB1, SAXO2, SAXO4, SAXO6, SCARA3, SCARF2, SCGB2A1, SCHIP1, SDR42E2, SEC14L3, SEPTIN5, SERPINI1, SERPINI2, SFI1, SFXN3, SH3RF3, SHANK2, SHOC1, SHROOM3, SIX4, SLC12A7, SLC13A3, SLC16A4, SLC1A4, SLC22A16, SLC22A23, SLC22A4, SLC23A1, SLC27A2, SLC28A3, SLC2A12, SLC32A1, SLC34A2, SLC38A4, SLC38A6, SLC3A1, SLC44A4, SLC46A1, SLC47A2, SLC4A11, SLC4A8, SLC51A, SLC51B, SLC52A1, SLC6A6, SLC7A2, SLC7A7, SLC9A4, SLCO1B3, SLFN12, SLFN13, SLIT1, SLIT2, SMIM22, SMIM41, SMIM5, SMKR1, SMOC1, SMPD2, SMPD3, SNAPC4, SNORC, SNTN, SOWAHB, SOX6, SOX9, SPA17, SPACA9, SPAG1, SPAG16, SPAG17, SPAG6, SPAG8, SPATA13, SPATA17, SPATA18, SPATA24, SPATA33, SPATA4, SPATA6, SPATA6L, SPATS1, SPEF1, SPEF2, SPIRE2, SPMIP6, SPNS2, SPNS3, SPSB1, SRCIN1, SRD5A2, SRGAP2B, SSBP4, SSUH2, ST3GAL6, ST6GALNAC5, ST8SIA1, STAG3, STARD9, STIMATE, STK33, STK36, STMND1, STOML3, STOX1, STPG1, STX11, STX2, STXBP4, SUSD1, SYNE1, SYNGAP1, SYNM, SYT8, SYTL3, TAGLN, TAGLN3, TBC1D1, TBCEL, TCTN1, TCTN2, TDRD7, TDRP, TEC, TEKT1, TEKT2, TEKT4, TEX26, TEX9, TGFBR3, TGM3, THSD4, THY1, TIGD4, TIGD6, TIMP4, TIPE1, TIPE3, TLE2, TLR4, TMC5, TMCO5A, TMEM107, TMEM120B, TMEM125, TMEM140, TMEM178A, TMEM190, TMEM212, TMEM217, TMEM231, TMEM232, TMEM45B, TMEM52, TMEM67, TMEM86A, TMPRSS3, TMPRSS7, TNF, TNFAIP3, TNFRSF10C, TNFRSF11A, TNFRSF19, TNNC1, TNNC2, TNNT3, TOGARAM1, TOGARAM2, TOX, TP53AIP1, TP73, TPPP, TPPP3, TRIM36, TRIM55, TRIP13, TRMT9B, TRNP1, TRPC1, TRPV4, TSACC, TSGA10, TSKS, TSNAXIP1, TSPAN11, TSPAN19, TSPAN2, TSPOAP1, TTBK2, TTC12, TTC16, TTC21A, TTC23L, TTC29, TTC34, TTC7B, TTC9B, TTLL10, TTLL3, TTLL5, TTLL7, TTLL9, TUB, TUBA1A, TUBA4B, TUBB4B, TXLNB, UBXN10, UBXN11, UGDH, ULK4, UNC119B, USP2, USP43, USP51, VAV1, VCAN, VEPH1, VGLL1, VIM, VNN1, VNN2, VWA3A, VWA3B, VWA7, WDPCP, WDR17, WDR19, WDR31, WDR35, WDR38, WDR49, WDR54, WDR86, WDR90, WDR93, WDTC1, WFDC6, WFS1, WHRN, WNT5B, WNT9A, WRAP53, WWC1, XAF1, YPEL1, ZBBX, ZBTB18, ZC2HC1A, ZC2HC1C, ZCWPW1, ZDHHC1, ZDHHC23, ZFHX2, ZMYND10, ZMYND12, ZNF135, ZNF165, ZNF19, ZNF20, ZNF214, ZNF391, ZNF396, ZNF439, ZNF440, ZNF474, ZNF487, ZNF579, ZNF610, ZNF671, ZNF709, ZNHIT2, ZSCAN18, ZSCAN23

Column: media-3.xlsx-ionocyte-gene
Genes (521): A1BG, ACOT11, ACSL1, ACTL10, ADAMTS1, ADCY5, ADGRF5, ADORA2A, AKAP7, AKR1B1, AMACR, AMOTL1, ANGPT1, ANK2, ANKRD12, ANKRD6, ANKRD9, AP1S2, APBB2, APH1B, ARHGEF2, ARHGEF38, ARL15, ARL4A, ARL6IP5, ARNT2, ARRDC2, ARSJ, ARVCF, ASB9, ASCL3, ATOH8, ATP2A3, ATP6V0A4, ATP6V0B, ATP6V0D2, ATP6V1A, ATP6V1B1, ATP6V1C2, ATP7A, ATP8A1, AVIL, AZGP1, B3GNT2, B4GALNT2, BACH2, BAG2, BAMBI, BCL2, BCL2L15, BMF, BPIFA2, BSND, C11orf16, C12orf75, C19orf38, C19orf47, C1orf115, C2CD4C, C9orf152, CA12, CAB39L, CACNB1, CACNB3, CALHM2, CAMK2B, CCDC148, CCDC68, CCNJL, CD99L2, CDA, CDH2, CDH22, CEL, CELF2, CEMIP2, CERK, CFTR, CGNL1, CHAC1, CHRNE, CHST3, CIT, CLCN2, CLCNKB, CLDN25, CLGN, CLNK, CLTCL1, CMTM3, CMTM8, CNIH3, CNN3, COL21A1, COL3A1, COL8A1, CORO7, CPPED1, CRACR2A, CRTC1, CTTNBP2, CXCR4, CYFIP2, CYYR1, DBN1, DBNDD1, DCUN1D2, DDAH2, DDIT3, DDX4, DEGS1, DEPP1, DGKD, DGKI, DLL1, DMRT2, DOCK11, DOCK4, DPY19L2, DSC2, DTNA, DUSP10, DUSP4, DUSP8, EFHD1, ELAPOR1, ELMO2, ELOVL4, ENC1, ERBB4, ERLN, ESRRG, ETV1, ETV5, EVI5L, FAM117A, FAM131C, FAM13C, FAM171A1, FAM174B, FAM178B, FAM3B, FAM43A, FAT3, FBXO32, FILIP1, FOXD1, FOXI1, FOXI2, FOXP1, FSD1L, FURIN, FXYD2, FXYD6, FYB2, FZD5, GABBR1, GABRB2, GADD45G, GDF11, GEM, GINS2, GJB6, GJB7, GLCCI1, GNA11, GNAT3, GNG11, GOLM1, GPC2, GPM6B, GPR183, GPRC5B, GPSM3, GRAMD2A, GRK5, GSTM3, GUCY1A1, GUCY1B1, GYG1, H2AC7, HAUS3, HELB, HEPACAM2, HES6, HHAT, HHIP, HID1, HILPDA, HIP1, HMGB3, HSD11B2, ID3, ID4, IGF1, IGFBP5, IL23A, IL31RA, INPP5B, INPP5J, INPPL1, IQGAP2, ITIH6, ITPR2, ITPRID2, JADE1, JAM3, KANK2, KAZN, KCNH1, KCNH2, KCNMA1, KCNQ1, KDR, KIF19, KIF26B, KIF3C, KIT, KITLG, KLHL23, KLHL25, KLHL41, KMO, KRT7, KRT80, LAMA4, LAMB1, LANCL3, LARGE2, LDOC1, LEF1, LGALS1, LHFPL7, LIFR, LIMCH1, LIMD2, LIMS2, LOC107983987, LPCAT1, LPIN2, LRGUK, LRP12, LRP3, LRRC10B, LTBP1, LTBP2, LYPD1, MAB21L3, MAD2L2, MAL, MAMDC2, MAN2A1, MAOA, MAOB, MAP1A, MAP1B, MAP3K12, MARCHF10, MARCKSL1, MCF2L, MCOLN3, MEGF9, MEX3A, MFSD6L, MGAT4A, MGAT5, MICAL1, MINDY1, MLLT11, MME, MMP11, MOB3B, MPP2, MUC19, MUC20, MVB12B, MXD1, MYLIP, NCALD, NCAM1, NCKAP5, NDST1, NEDD4L, NEK10, NEURL1, NEXN, NGFR, NICOL1, NIPSNAP1, NOVA1, NPR3, NR3C2, NRCAM, NREP, NRIP3, NRP1, OTULINL, OXCT1, P3H2, PALM2AKAP2, PARM1, PARVB, PATZ1, PBX3, PCBP4, PCDH9, PCDHB12, PCDHB5, PCSK1N, PCYT1B, PDE11A, PDE1A, PDE1C, PDE4B, PDE5A, PDE9A, PDGFD, PDK1, PDLIM3, PFKP, PGBD1, PHACTR3, PHGR1, PHLDA1, PHLDB1, PHYH, PIP5K1B, PKD2L1, PKIB, PKN1, PLA2G4F, PLA2G7, PLCB4, PLCG2, PLCL1, PLEKHB1, PLPP6, PLPPR1, PNPLA8, POSTN, PPARGC1A, PPP1R1C, PPP1R3C, PRAG1, PRICKLE1, PRKAG2, PROX1, PRR5, PSEN2, PTGER3, PTGS2, PTP4A3, PTPRG, PWWP3A, PXDN, PXYLP1, QPCT, RAB19, RAB30, RAB37, RAC3, RALA, RAMP2, RAPGEF4, RARRES2, RASD1, RASL12, RASSF10, RASSF4, RASSF6, RBP1, RCAN2, REEP1, RERG, RETREG1, RGL3, RGS16, RGS2, RHOBTB1, RHPN1, RINL, RNF122, RNF152, RNF38, ROR1, RORC, RPH3AL, RPRM, RPS6KC1, RUNDC3B, RUNX2, SAXO5, SBK1, SCG2, SCIN, SCN9A, SCNN1A, SCNN1B, SDC2, SDK2, SEC11C, SEC14L1, SEL1L, SEMA3C, SEMA4F, SEPTIN6, SERPINI2, SFTPB, SGSH, SH3TC1, SHISA2, SHTN1, SIRT2, SLC12A2, SLC12A4, SLC14A1, SLC16A14, SLC19A1, SLC19A2, SLC1A1, SLC25A27, SLC26A11, SLC27A4, SLC29A1, SLC2A12, SLC35B4, SLC35F3, SLC43A2, SLC51A, SLC6A9, SLC9A2, SLC9A7, SMAD9, SMIM5, SMOC1, SMPDL3B, SNAI1, SNAI3, SNTB1, SOCS1, SOD3, SOX12, SOX6, SOX7, SOX9, SP110, SPINDOC, SPOCK3, ST3GAL4, ST3GAL6, ST8SIA6, STAC2, STAP1, STK32A, STMN1, STX1A, SULT1C2, SVIL, SYCE1L, SYT17, TBC1D1, TBC1D4, TDRKH, TEAD2, TESMIN, TET1, TFCP2L1, TFF3, TFPI, TGFB3, THBS1, THEMIS2, TLE1, TMEM171, TMEM176A, TMEM176B, TMEM201, TMEM35A, TMEM38A, TMEM51, TMEM61, TMEM86A, TMPRSS11E, TMPRSS13, TMPRSS2, TMPRSS3, TMTC3, TNFAIP3, TNK2, TNNC2, TNS1, TOX3, TPD52, TRIM47, TSLP, TSPAN12, TSPAN5, TTC7B, TUBA1A, TUBB2B, TUBB3, TWSG1, ULK1, UPP1, USHBP1, VIM, VWF, WFDC3, WLS, XK, YPEL1, ZBTB10, ZBTB20, ZBTB49, ZFP57, ZKSCAN3, ZNF16, ZNF358, ZNF503, ZNF620, ZNF711
